Paper: PMC6958779
Source: Rummagene, which extracts columns of genes from supplementary tables. Genes are given as human symbols even where the study used another organism, and not in the table's order.

Column: 12864_2019_Article_6273.nxml--Nearest_Gene
Caption: BTA1 and BTA2 (Additional file 2). To show lead SNPs on each chromosome, Table **4**  A summary of top lead SNPs of each chromosome in significant association with carcass merit traits based on imputed 7.8 M WGS variant GWAS with a threshold value of P-value < 10−5 in a beef cattle multibreed populationENSBTAG00000046783LCORLARRDC3TUSC1ENSBTAG00000035623PLAG1GORABRASAL1GLG1ERGIC1ENSBTAG00000001526HPS1CAMK2GDEPDC1MACC1KLHL3PIP5K1BFAM122ASPACA9RALYLYNENSBTAG00000039298RAB3GAP2RBM19U6KCNJ1MSTNSUGCTENSBTAG00000003743ENSBTAG00000045562MOSLYRM4CCND1GTPBP8PUM1PTBP2NCAPG7SKTMED7EIF2S2PENKLIFGDNFTNFRSF11AMRPS6KIF5CMGST15S_rRNAENSBTAG00000018039FANCLPTPN1ENSBTAG00000048131SNORA25ENSBTAG00000045255KRT34GATA2KIF20B
Genes (44): MGST1, LYN, PENK, KIF20B, RASAL1, PUM1, GATA2, LYRM4, KLHL3, ARRDC3, RAB3GAP2, MSTN, LCORL, MACC1, MOS, KCNJ1, KRT34, ERGIC1, FANCL, PTBP2, RBM19, EIF2S2, RALY, HPS1, MRPS6, NCAPG, SPACA9, TNFRSF11A, SUGCT, GTPBP8, GLG1, LIF, CCND1, PABIR1, PLAG1, DEPDC1, TMED7, PIP5K1B, CAMK2G, KIF5C, PTPN1, TUSC1, GORAB, GDNF
